Paper: PMC10200238
Gene lists read by software from the paper's tables and supplementary files (Rummagene). Names were converted to human gene symbols, whatever the organism studied; row order is not kept.

Column: adr-7-adr220114-s008.xlsx-ApoE-Gene
Caption: certain dementia comparisons. There were 56 potential hub genes (all hub genes listed in **Supplementary Data 7**)  Supplementary Data 7  Click here for additional data file
Genes (56): ABHD17A, ACAP3, ADGRB2, AGRN, ARFGAP1, ARHGDIA, ATP5F1D, BAD, CDIPT, CHMP1A, CLCN7, COX5B, CRIP2, CTSD, DRAP1, EGFL7, EVI5L, FBXW5, FKBP8, FLYWCH1, GAK, GIPC1, GNA11, GPS1, HGS, HSF1, INTS1, LONP1, LRRC4B, LY6H, MAP1S, MAP2K2, MAPK8IP3, MCRIP1, MZT2B, NDUFB7, NDUFS7, NDUFS8, NOP53, NR1H2, PPP1R12C, RAB11B, RAB40C, RABL6, RNF208, RPLP1, RPS15, RPS19BP1, SCAF1, SGTA, SLC25A6, STRN4, TAFA5, TAOK2, TCEA2, YPEL3

Column: adr-7-adr220114-s008.xlsx-AD_Comparisons-Unnamed_1; adr-7-adr220114-s008.xlsx-Ctl_Comparisons-Unnamed_1
Caption: certain dementia comparisons. There were 56 potential hub genes (all hub genes listed in **Supplementary Data 7**)  Supplementary Data 7  Click here for additional data file
Genes (573): ABHD17A, ABHD2, ABHD8, ABTB1, ACAP2, ACAP3, ACBD5, ACOT7, ACSS3, ADCYAP1R1, ADD3, ADGRA3, ADGRB2, AFF1, AGAP2, AGAP3, AGRN, AHCYL2, AK3, ALDH6A1, AMOT, ANAPC16, ANKRD12, ANO6, ANTXR1, AP1M1, AP2A1, AP2A2, AP2S1, APPL2, ARF5, ARFGAP1, ARHGAP31, ARHGAP35, ARHGAP5, ARHGDIA, ARHGEF12, ARHGEF26, ARHGEF4, ARHGEF6, ARPC3, ARPC5L, ASPH, ATP13A2, ATP13A4, ATP1A2, ATP5F1C, ATP5F1D, ATP5MC1, ATP5MJ, ATP5PD, ATP5PF, ATP6V1F, AXL, BAD, BAIAP2, BBLN, BBOX1, BBS2, BEX1, BEX2, BEX3, BLTP2, BMPR1B, BRK1, BRSK1, BRSK2, BTBD2, C7, CACNB3, CADM1, CALD1, CALY, CAPN2, CAPNS1, CARMIL1, CBL, CBX5, CBX6, CDC37, CDC42BPA, CDIPT, CDK5, CDKN2D, CELF3, CEND1, CEP170B, CEP350, CFH, CFL1, CGGBP1, CGNL1, CHMP1A, CHMP2A, CHMP4B, CHPT1, CHRM1, CIPC, CKB, CLTA, CLTB, CLU, CMTM4, CNOT1, COL1A2, COL8A1, COPB2, COPRS, COPS6, COX4I1, COX5A, COX5B, COX6C, COX7A2, COX7A2L, COX7C, COXFA4, CPE, CPLX1, CPNE3, CPT1A, CREBBP, CREBL2, CRIM1, CRIP2, CRK, CTBP1, CTSD, CUTA, CYC1, CYFIP1, DAG1, DBNDD1, DCN, DGKZ, DHX15, DLGAP3, DLGAP4, DNAJC3, DNAJC5, DNAJC7, DOC2A, DOCK7, DPY19L3, DRAP1, DSP, DUSP1, DUSP8, EFCAB14, EGFL7, EGLN1, EHMT2, EIF3K, EIF4EBP2, EIF5A, ELOB, ELOVL2, EMC4, ENAH, EP300, EPN1, ERGIC1, ERH, EVI5L, FAM163B, FAT1, FBXL3, FBXO44, FBXW11, FBXW5, FEM1C, FERMT2, FKBP3, FKBP8, FMN2, FN1, FOXN3, FTH1, FYN, G3BP1, GABRD, GABRG1, GALNT9, GAPDH, GASK1B, GIPC1, GNA13, GNG12, GOLGA4, GOLGB1, GOLPH3, GPAM, GPBP1L1, GPC1, GPD2, GPR162, GPS1, GPX4, GRAMD1C, GRAMD2B, GRIN1, GSPT1, GSTO1, GTF2I, GUK1, HABP4, HAGH, HAX1, HEPH, HGS, HINT1, HIPK1, HSF1, HUWE1, ID4, IFNAR1, IGFBP5, IGSF21, IL6ST, INTS1, IPO8, ITGA5, ITGA6, ITGAV, ITGB1, ITGB5, ITPR2, JAK1, JPH3, JPH4, JPT1, KANK2, KAT2B, KCNAB2, KCNJ4, KCNN3, KCNQ2, KDM2A, KDM3B, KLC2, KLF3, KLF6, KLHDC3, KLHL24, KMT2C, KMT2E, KNDC1, LAMC1, LAMTOR1, LAMTOR4, LAPTM4A, LEPR, LETMD1, LGR4, LONP1, LPIN1, LPP, LRIG1, LRP1, LRRC58, LSM14A, LY6H, LYNX1, MAOA, MAP1S, MAP2K2, MAP3K20, MAP3K5, MAPK8IP2, MAPK8IP3, MAPRE1, MBOAT7, MCC, MCRIP1, MCUR1, MED13, MEGF9, MGP, MGRN1, MGST3, MINDY2, MKLN1, MLEC, MLST8, MOB1A, MPRIP, MRFAP1L1, MRPS21, MSI2, MTMR3, MYL6, MYL6B, MYO10, MZT2B, NAB1, NADK2, NCOA1, NCOA4, NCS1, NDUFA1, NDUFA8, NDUFB4, NDUFB7, NDUFS3, NDUFS5, NDUFS7, NDUFS8, NEBL, NEK6, NEURL1, NFIA, NGEF, NIPBL, NISCH, NLRP1, NOP53, NOTCH2, NR1H2, NRGN, NRXN2, NSFL1C, NTRK2, NYAP1, OAZ1, OAZ2, OLFM1, OPHN1, PACSIN1, PALM, PAPOLA, PARD3, PARK7, PCDHGC3, PCMTD1, PDE4DIP, PDLIM5, PDS5A, PDZD4, PDZD8, PEAK1, PEBP1, PELI3, PFDN5, PHB2, PHF3, PHYHIP, PIANP, PIK3C2A, PIN1, PITHD1, PKD1, PLD3, PLPP3, PLSCR4, PLXNA1, PNMA8B, PNPLA8, POLR2E, PON2, PPARA, PPIA, PPP1CC, PPP1R12C, PPP1R15B, PPP1R3F, PPP1R7, PPP2R1A, PPP4R2, PPP4R3A, PPP4R3B, PRDX2, PRDX5, PREX2, PRKAR1B, PRKCA, PRKCZ, PRP4K, PSAT1, PSD, PSMB4, PSMB7, PSMC3, PSMD13, PSMD4, PTAR1, PTPN13, PTPRZ1, RAB10, RAB11B, RAB11FIP3, RAB29, RAB30, RAB31, RAB3A, RAB40C, RABL6, RAD21, RALBP1, RBPJ, REEP2, RFX4, RHBDD2, RHOBTB3, RNF187, RNF208, ROCK1, RPL10, RPL10A, RPL12, RPL13, RPL13A, RPL18, RPL18A, RPL21, RPL23, RPL23A, RPL24, RPL27A, RPL28, RPL3, RPL30, RPL32, RPL34, RPL35, RPL36, RPL37, RPL37A, RPL38, RPL4, RPL6, RPL7A, RPL8, RPLP0, RPLP1, RPS12, RPS13, RPS15, RPS18, RPS19BP1, RPS20, RPS27A, RPS3, RPS4X, RPS5, RPS6, RPS8, RPSA, RUNDC3A, RUSC2, SALL2, SAP18, SBF2, SCAF1, SCAF11, SDC2, SEMA6B, SENP6, SESN3, SETD5, SETD7, SETX, SGCB, SGTA, SH3GLB1, SLC15A2, SLC1A3, SLC22A17, SLC25A6, SLC26A2, SLC39A12, SLC41A1, SLC4A3, SLC66A2, SLC7A11, SLC8A2, SMAD4, SNRPD2, SOD1, SON, SPAG9, SPEN, SPIRE1, SPON1, SPTBN4, SREK1, SRSF10, SSPN, STAG2, STARD7, STRN4, SWAP70, SYNCRIP, SYNE2, SYNGR3, SYNPO, TAB2, TAGLN3, TAPT1, TASOR, TBC1D14, TBC1D5, TCEA2, TCEAL2, TCEAL3, TCEAL4, TEAD1, TECPR1, TGFB2, TGFBR2, TGFBR3, THSD4, TLE5, TMBIM6, TMED5, TMEM219, TMEM47, TMEM59L, TMEM9, TMSB10, TMT1A, TNIK, TNKS2, TNPO1, TOLLIP, TOR1AIP1, TP53BP2, TRAM1, TSR2, TTC1, TUSC2, TWF1, TXN, TXN2, UBA52, UBAP1, UBL5, UBR4, UBR5, UBXN6, UNC119B, UQCR10, UQCRC1, UQCRH, UQCRQ, UROD, USP24, USP34, USP53, VCL, VSTM2L, WAC, WDFY3, WDR48, WLS, WWC1, XPO1, XPOT, YAP1, YES1, YY1, ZBTB33, ZBTB38, ZDHHC2, ZEB1, ZER1, ZFR, ZHX1, ZHX3, ZMIZ2, ZMPSTE24, ZMYND11, ZNF609, ZNRF3

Column: adr-7-adr220114-s008.xlsx-AD_Comparisons-Unnamed_4; adr-7-adr220114-s008.xlsx-DLB_Comparisons-Unnamed_4
Caption: certain dementia comparisons. There were 56 potential hub genes (all hub genes listed in **Supplementary Data 7**)  Supplementary Data 7  Click here for additional data file
Genes (13): ALDH4A1, CABLES1, CST3, GPR37L1, GRIN2C, MLC1, NDRG2, NHERF1, OAF, SDC3, TMEM94, TTYH1, ZFYVE21

Column: adr-7-adr220114-s008.xlsx-AD_Comparisons-Unnamed_7; adr-7-adr220114-s008.xlsx-DLBAD_Comparisons-Unnamed_4
Caption: certain dementia comparisons. There were 56 potential hub genes (all hub genes listed in **Supplementary Data 7**)  Supplementary Data 7  Click here for additional data file
Genes (254): ABCA2, ABCA8, ABHD17B, ADIPOR2, AHSA1, AIF1L, ALCAM, AMER2, ANKRD40, ANLN, ANP32B, APBB2, ARHGAP1, ARHGAP21, ARHGAP23, ARHGEF37, ARRDC2, ASPA, ATP11A, BACE1, BCAS1, BEST1, BIN1, C1orf198, C21orf91, CACYBP, CADM4, CBR1, CCP110, CCT3, CCT4, CCT5, CD22, CD82, CDC42EP1, CDK18, CDK19, CERCAM, CERS2, CFL2, CHORDC1, CLDND1, CLMN, CNP, CNTN2, CPNE2, CREB5, CRYAB, CTNNA1, CYP27A1, CYTH1, DAAM2, DENND5A, DHCR7, DIP2B, DNAJB4, DNAJB6, DNM2, DOCK5, DYNC1LI2, DYSF, EDIL3, EEIG1, EFHD1, EFS, ELAPOR2, ELOVL1, ENPP2, ERMN, ERMP1, EVI2A, FA2H, FAM107B, FAM53B, FAXDC2, FBXO7, FGF1, FGFR2, FKBP4, FNBP1, FOXO4, FRMD4B, FRMD5, FUT8, FXR1, GAB1, GAB2, GALNT6, GLDN, GLTP, GOLGA7, GPBP1, GPIHBP1, GPR37, GPRC5B, HAPLN2, HHATL, HHIP, HIPK2, HNRNPH3, HSP90AA1, HSPA2, HSPD1, HSPH1, IPO13, JAM3, JMJD6, KCNMB4, KIAA0930, KIF13B, KIF1C, KLHL32, KLK6, LAMP1, LAMP2, LARP6, LDLRAP1, LGALS3BP, LHPP, LIMCH1, LIPA, LIPE, LITAF, LLGL1, LPAR1, LRRC8D, LSS, MAL, MAN2A1, MAP4K4, MAP7, MCM7, MOB3B, MOG, MTURN, MTUS1, MVB12B, MYO1D, MYO9B, MYRF, NACAD, NASP, NCAM1, NDRG1, NFASC, NIPAL3, NKX6-2, NPC1, OLIG2, P2RX7, PAQR4, PCSK6, PDE1C, PDE8A, PHC2, PHLDA3, PHLDB1, PHLPP1, PIP4K2A, PKP4, PLAAT3, PLCL1, PLEKHB1, PLEKHG3, PLEKHH1, PLIN3, PLLP, PLOD3, PLP1, PLPP2, PLXNB3, PPID, PREX1, PRR18, PRRG1, PSEN1, PTGES3, PTK2, PTMA, PXK, QDPR, RASGRP3, RASSF2, REEP3, RFFL, RHOU, RNASE1, RNF13, RNF130, RRBP1, RTKN, SAR1B, SELENOP, SEMA4C, SEMA4D, SEMA6A, SERINC5, SFRP1, SGK1, SHTN1, SIRT2, SLAIN1, SLC22A23, SLC31A2, SLC44A1, SLC45A3, SLC48A1, SLC5A11, SLC6A8, SLC6A9, SLCO3A1, SMARCC1, SOX10, SOX8, SPOCK3, SPP1, SPTLC2, ST18, STIP1, STXBP3, SUN2, SYNGR2, SYNJ2, TALDO1, TBC1D12, TCP1, TGFA, TJAP1, TLE4, TMC6, TMCC3, TMEM144, TMEM165, TMEM235, TMEM63A, TMEM87A, TMEM98, TMTC2, TMTC4, TSPAN15, TTYH2, UGT8, UNC5B, USP54, VEZF1, WHRN, WIPF1, WNK1, ZCCHC24, ZDHHC20, ZDHHC9, ZHX2, ZNF146, ZNF652

Column: adr-7-adr220114-s008.xlsx-AD_Comparisons-Unnamed_10; adr-7-adr220114-s008.xlsx-PDD_Comparisons-Unnamed_4
Caption: certain dementia comparisons. There were 56 potential hub genes (all hub genes listed in **Supplementary Data 7**)  Supplementary Data 7  Click here for additional data file
Genes (220): ACAP2, ACBD5, ADCYAP1R1, ADD3, ADGRA3, AHCYL2, AK3, AMOT, ANAPC16, ANKRD12, ANO6, ANTXR1, APPL2, ARHGAP31, ARHGAP35, ARHGAP5, ARHGEF12, ARHGEF26, ARHGEF6, ASPH, ATP13A4, ATP1A2, ATP1B2, AXL, BBS2, BMPR1B, CADM1, CAPN2, CARMIL1, CBL, CBX5, CDC42BPA, CEP350, CGGBP1, CHPT1, CIPC, CLDN10, CMTM4, CPE, CPT1A, CREBBP, CREBL2, CRK, CYFIP1, DAG1, DARS1, DCAF7, DHX15, DHX9, DNAJC3, DPY19L3, EFCAB14, EGLN1, EIF4EBP2, ELOVL2, ENAH, EP300, ERGIC1, FAT1, FBXL3, FMN2, FOXN3, G3BP1, GABRG1, GASK1B, GATM, GNA13, GOLGA4, GOLGB1, GOLIM4, GOLPH3, GPAM, GPBP1L1, GPD2, GRAMD1C, GRAMD2B, GSPT1, HEPH, HIPK1, ID4, IL6ST, IPO8, ITGB5, ITPR2, KAT2B, KCNN3, KDM2A, KDM3B, KLF3, KLHL24, KMT2C, LGR4, LPIN1, LRIG1, LRP1, LRRC58, LSM14A, MAP3K5, MAPRE1, MCC, MED13, MEGF9, MINDY2, MKLN1, MLEC, MOB1A, MPRIP, MSI2, MTMR3, MYO10, NAB1, NADK2, NCOA1, NEBL, NFIA, NIPBL, NOTCH2, NTRK2, PAICS, PAPOLA, PARD3, PCMTD1, PDE4DIP, PDLIM5, PDS5A, PDZD8, PEAK1, PHF3, PIK3C2A, PITPNC1, PLPP3, PLTP, PON2, PPARA, PPP1CC, PPP1R15B, PPP4R2, PPP4R3A, PPP4R3B, PRDX6, PREX2, PRP4K, PSAT1, PTAR1, PTPN13, PTPRZ1, RAB29, RAB30, RAB31, RAD21, RBPJ, RFX4, RHOBTB3, ROCK1, SALL2, SBF2, SDC2, SEC22C, SENP6, SETD5, SETX, SGCB, SH3GLB1, SLC15A2, SLC1A3, SLC39A12, SLC41A1, SLCO1C1, SMAD4, SNX5, SON, SPAG9, SPEN, SPIRE1, SPON1, SREK1, SRI, SRSF10, SSPN, STAG2, STARD7, SWAP70, SYNCRIP, TAB2, TAPT1, TASOR, TBC1D14, TEAD1, TGFB2, TMBIM6, TMED5, TMEM47, TMT1A, TNIK, TNKS2, TNPO1, TOR1AIP1, TP53BP2, TWF1, UBAP1, UBR5, UNC119B, USP24, USP34, USP53, WAC, WDFY3, WDR48, WWC1, XPO1, YAP1, YES1, YY1, ZDHHC2, ZHX1, ZHX3, ZMPSTE24, ZMYND11, ZNF609, ZNRF3

Column: adr-7-adr220114-s008.xlsx-DLB_Comparisons-Unnamed_1; adr-7-adr220114-s008.xlsx-Ctl_Comparisons-Unnamed_4
Caption: certain dementia comparisons. There were 56 potential hub genes (all hub genes listed in **Supplementary Data 7**)  Supplementary Data 7  Click here for additional data file
Genes (392): ABHD2, ACAP2, ACBD7, ACOX1, ACSS3, ADCYAP1R1, ADD3, ADGRA3, AFF1, AHCYL2, AK3, ALDH6A1, AMOT, ANAPC16, ANKRD12, ANO6, ANTXR1, APPL2, ARF5, ARHGAP31, ARHGAP35, ARHGAP5, ARHGEF12, ARHGEF26, ARHGEF6, ARPC3, ARPC5L, ASPH, ATP13A4, ATP1A2, ATP5F1C, ATP5MC1, ATP5MJ, ATP5PD, ATP5PF, ATP6V1F, AXL, BBS2, BEX1, BEX2, BEX3, BMPR1B, BRK1, CADM1, CALD1, CAPN2, CAPNS1, CARMIL1, CBL, CBX5, CDK5, CDKN2D, CEP350, CFH, CFL1, CGNL1, CHMP2A, CHMP4B, CHPT1, CIPC, CLDN10, CLTA, CMTM4, CNOT1, COL1A2, COL8A1, COPB2, COPRS, COPS6, COX4I1, COX5A, COX6C, COX7A2, COX7A2L, COX7C, COXFA4, CPE, CPNE3, CPT1A, CREBBP, CREBL2, CRIM1, CUTA, CYC1, DAG1, DCN, DNAJC3, DNAJC7, DOCK7, DPY19L3, DSP, DUSP1, DYNLRB1, EFCAB14, EGLN1, EIF3K, EIF4EBP2, EIF5A, ELOB, ELOVL2, EMC4, ENAH, EP300, ERGIC1, ERH, FAT1, FBXL3, FBXW11, FEM1C, FERMT2, FKBP3, FN1, FOXN3, FTH1, FYN, G3BP1, GABRG1, GAPDH, GASK1B, GATM, GET3, GNA13, GNG12, GOLGA4, GOLGB1, GOLIM4, GOLPH3, GPAM, GPBP1L1, GPD2, GRAMD1C, GRAMD2B, GSPT1, GSTO1, GTF2I, HABP4, HAGH, HAX1, HEPH, HINT1, HIPK1, HUWE1, ID4, IGFBP5, IL6ST, IPO8, ITGA5, ITGA6, ITGAV, ITGB1, ITGB5, ITPR2, JAK1, KANK2, KAT2B, KCNN3, KDM2A, KDM3B, KLF3, KLF6, KLHDC3, KLHL24, KMT2C, KMT2E, LAMC1, LAMTOR1, LAMTOR4, LAPTM4A, LEPR, LETMD1, LGR4, LPIN1, LPP, LRIG1, LRP1, LRRC58, LSM14A, MAOA, MAP3K20, MAP3K5, MAPRE1, MCC, MCUR1, MED13, MEGF9, MGP, MGST3, MINDY2, MKLN1, MLEC, MOB1A, MPRIP, MRFAP1L1, MRPS21, MSI2, MTMR3, MYL6, MYL6B, MYO10, NADK2, NCOA1, NDUFA1, NDUFB4, NDUFS3, NDUFS5, NEBL, NFIA, NIPBL, NOTCH2, NSFL1C, NTRK2, OAZ1, OAZ2, OPHN1, PARD3, PARK7, PCDHGC3, PCMTD1, PDE4DIP, PDLIM5, PDS5A, PDZD8, PEAK1, PEBP1, PFDN5, PHB2, PHF3, PIK3C2A, PITHD1, PLPP3, PLSCR4, PNPLA8, PON2, PPARA, PPIA, PPP1CC, PPP1R15B, PPP1R7, PPP2R1A, PPP4R2, PPP4R3A, PRDX2, PRDX5, PREX2, PRKCA, PRP4K, PSAT1, PSMB3, PSMB4, PSMB6, PSMB7, PSMC3, PSMC5, PSMD13, PSMD4, PTAR1, PTPN13, PTPRZ1, RAB10, RAB30, RAB31, RALBP1, RBPJ, RFX4, RHOBTB3, RNF187, ROCK1, RPL10, RPL10A, RPL12, RPL13, RPL13A, RPL18, RPL23, RPL24, RPL27A, RPL28, RPL3, RPL32, RPL34, RPL35, RPL36, RPL37, RPL37A, RPL38, RPL4, RPL6, RPL7A, RPL8, RPLP0, RPS18, RPS20, RPS3, RPS5, RPS6, RPS8, RPSA, SALL2, SAP18, SBF2, SCAF11, SDC2, SELENBP1, SESN3, SETD5, SETD7, SETX, SGCB, SH3GLB1, SLC15A2, SLC1A3, SLC26A2, SLC39A12, SLC41A1, SLC7A11, SMAD4, SNRPD2, SOD1, SON, SPAG9, SPEN, SPIRE1, SPON1, SREK1, SSPN, STAG2, STARD7, SWAP70, SYNCRIP, SYNE2, TAB2, TAGLN3, TAPT1, TASOR, TBC1D14, TBC1D5, TCEAL2, TCEAL4, TEAD1, TGFB2, TGFBR3, THSD4, TMBIM6, TMED5, TMEM219, TMEM47, TMEM9, TMSB10, TMT1A, TNIK, TNKS2, TNPO1, TOR1AIP1, TP53BP2, TRAM1, TSR2, TTC1, TUSC2, TWF1, TXN, TXN2, UBA52, UBAP1, UBL5, UBR4, UBR5, UNC119B, UQCR10, UQCRC1, UQCRH, UQCRQ, UROD, USP24, USP34, USP53, VCL, WDFY3, WLS, XPO1, YAP1, YES1, YY1, ZBTB38, ZDHHC2, ZEB1, ZFR, ZHX1, ZHX3, ZMPSTE24, ZMYND11, ZNF609, ZNRF3

Column: adr-7-adr220114-s008.xlsx-DLB_Comparisons-Unnamed_7; adr-7-adr220114-s008.xlsx-DLBAD_Comparisons-Unnamed_7
Caption: certain dementia comparisons. There were 56 potential hub genes (all hub genes listed in **Supplementary Data 7**)  Supplementary Data 7  Click here for additional data file
Genes (307): ABCA2, ABCA8, ABHD17A, ABTB1, ACAP3, ACSS1, ADGRB2, ADIPOR2, AGRN, AIF1L, ALCAM, ALDH4A1, AMER2, ANKRD40, ANLN, ANP32B, AP2A1, APBB2, ARFGAP1, ARHGAP1, ARHGAP23, ARHGDIA, ARHGEF4, ARRDC2, ASPA, ATP11A, ATP5F1D, B4GALNT4, BACE1, BAD, BBLN, BCAS1, BIN1, BMP7, BTBD2, C1orf198, C21orf91, CABLES1, CACNG7, CADM4, CBR1, CD22, CD82, CDC37, CDC42EP1, CDIPT, CDK18, CEND1, CERCAM, CERS2, CFL2, CHMP1A, CKB, CLCN7, CLDND1, CLMN, CNP, CNTN2, COX5B, CPLX1, CPNE2, CREB5, CRIP2, CRYAB, CSNK1G2, CST3, CTBP1, CTSD, CYP27A1, CYTH1, DAAM2, DENND5A, DGKZ, DHCR7, DIP2B, DNM2, DOCK5, DRAP1, DVL1, DYNC1LI2, DYSF, EEIG1, EFHD1, EFS, EGFL7, ELAPOR2, ELOVL1, ENPP2, EPN1, ERMN, EVI2A, EVI5L, FA2H, FAM107B, FAM53B, FAXDC2, FBXO7, FBXW5, FGF1, FGFR2, FKBP8, FLYWCH1, FNBP1, FOXO4, FRMD4B, GAB2, GAK, GALNT6, GALNT9, GAS2L1, GIPC1, GLDN, GLTP, GNA11, GOLGA7, GPC1, GPIHBP1, GPR37, GPR37L1, GPRC5B, GPS1, GPX4, GRHPR, GRIN2C, GUK1, HAPLN2, HGS, HHATL, HHIP, HIPK2, HSF1, HSPA2, INTS1, IPO13, JAM3, KIAA0930, KIF13B, KIF1C, KLK6, LAMP1, LDLRAP1, LGALS3BP, LHPP, LIPE, LITAF, LLGL1, LONP1, LPAR1, LRRC4B, LSS, LY6H, MAL, MAN2A1, MAP1S, MAP2K2, MAP7, MAPK8IP3, MBD3, MCRIP1, MGRN1, MLC1, MLST8, MOG, MTURN, MTUS1, MVB12B, MYO1D, MYO9B, MYRF, MZT2B, NACAD, NASP, NCAM1, NDRG1, NDRG2, NDUFB7, NDUFS7, NDUFS8, NFASC, NHERF1, NIPAL3, NKX6-2, NLRP1, NOP53, NPC1, NR1H2, NRXN2, OAF, OLIG2, PALM, PAQR4, PCSK6, PDE1C, PDE8A, PHLDA3, PHLDB1, PHLPP1, PIN1, PIP4K2A, PKD1, PKP4, PLAAT3, PLCL1, PLEKHB1, PLEKHG3, PLEKHH1, PLIN3, PLLP, PLOD3, PLP1, PLPP2, PLXNB3, POLR2E, PPP1R12C, PREX1, PRR18, PRRG1, PTK2, PTMA, PXK, QDPR, RAB11B, RAB40C, RABL6, RASSF2, RFFL, RHOU, RNASE1, RNF130, RNF208, RPLP1, RPS15, RPS19BP1, RRBP1, RTKN, S100A1, SAR1B, SCAF1, SDC3, SELENOP, SEMA4C, SEMA4D, SEMA6A, SFRP1, SGK1, SGTA, SHTN1, SIRT2, SLAIN1, SLC22A23, SLC25A6, SLC31A2, SLC38A3, SLC44A1, SLC45A3, SLC48A1, SLC5A11, SLC66A2, SLC6A8, SLC6A9, SLCO3A1, SMARCC1, SNTA1, SOX10, SOX8, SPOCK3, SPTLC2, ST18, STRN4, STXBP3, SUN2, SYNJ2, TAFA5, TALDO1, TAOK2, TCEA2, TCEAL3, TGFA, TGFB3, TJAP1, TMC6, TMEM144, TMEM165, TMEM235, TMEM63A, TMEM94, TMEM98, TMTC2, TSPAN15, TTYH1, TTYH2, UBXN6, UGT8, UNC5B, USP54, VAMP3, VPS51, WHRN, WIPF1, WNK1, YPEL3, ZCCHC24, ZDHHC20, ZFYVE21, ZHX2, ZNF146, ZNF652

Column: adr-7-adr220114-s008.xlsx-DLB_Comparisons-Unnamed_10; adr-7-adr220114-s008.xlsx-PDD_Comparisons-Unnamed_7
Caption: certain dementia comparisons. There were 56 potential hub genes (all hub genes listed in **Supplementary Data 7**)  Supplementary Data 7  Click here for additional data file
Genes (129): ACBD7, ACOX1, ACSS1, ACSS3, ADCYAP1R1, ADGRA3, AHCYL2, AK3, ALDH6A1, AMOT, ANTXR1, APPL2, ARHGAP31, ARHGEF26, ARHGEF6, ASPH, ATP13A4, ATP1A2, ATP1B2, AXL, BBS2, BMP7, BMPR1B, CABLES1, CADM1, CARMIL1, CHPT1, CLDN10, CPE, CPNE3, CPT1A, CST3, DAG1, DARS1, DOCK7, DPY19L3, EFCAB14, EIF4EBP2, ELOVL2, ENAH, FAT1, GABRG1, GASK1B, GATM, GNA13, GOLIM4, GPAM, GPD2, GPR37L1, GRAMD1C, GRAMD2B, GRIN2C, HEPH, ID4, IL6ST, ITGAV, ITGB5, ITPR2, KAT2B, KCNN3, LGR4, LRIG1, LRP1, MAP3K5, MAPRE1, MCC, MLC1, MSI2, MYO10, NADK2, NDRG2, NEBL, NFIA, NHERF1, NOTCH2, NTRK2, OAF, PAICS, PARD3, PCDHGC3, PDLIM5, PIK3C2A, PITPNC1, PLPP3, PLTP, PON2, PPARA, PRDX6, PREX2, PSAT1, PTAR1, PTPRZ1, RAB31, RFX4, RHOBTB3, ROCK1, SALL2, SBF2, SDC2, SDC3, SFXN5, SH3GLB1, SLC15A2, SLC1A3, SLC25A18, SLC39A12, SLC41A1, SLC7A11, SLCO1C1, SNTA1, SNX5, SPON1, SRI, SSPN, SWAP70, TGFB2, TMBIM6, TMEM47, TMT1A, TNIK, TP53BP2, TTYH1, USP53, WWC1, YAP1, YES1, ZFYVE21, ZHX3, ZNRF3

Column: adr-7-adr220114-s008.xlsx-DLBAD_Comparisons-Unnamed_1; adr-7-adr220114-s008.xlsx-Ctl_Comparisons-Unnamed_7
Caption: certain dementia comparisons. There were 56 potential hub genes (all hub genes listed in **Supplementary Data 7**)  Supplementary Data 7  Click here for additional data file
Genes (579): ABHD17A, ABHD2, ABHD8, ABTB1, ACAP2, ACAP3, ACBD5, ACBD7, ACOT7, ACSS3, ADCYAP1R1, ADD3, ADGRA3, ADGRB2, AFF1, AGAP2, AGAP3, AGRN, AHCYL2, AK3, ALDH6A1, AMOT, ANAPC16, ANKRD12, ANO6, ANTXR1, AP1M1, AP2A1, AP2A2, AP2S1, APBA2, APPL2, ARF5, ARFGAP1, ARHGAP31, ARHGAP35, ARHGAP5, ARHGDIA, ARHGEF12, ARHGEF26, ARHGEF4, ARHGEF6, ARPC3, ARPC5L, ASPH, ATP13A2, ATP13A4, ATP1A2, ATP5F1D, ATP5MC1, ATP5MJ, ATP5PD, ATP5PF, ATP6V1F, AXL, B4GALNT4, BAD, BAIAP2, BBLN, BBOX1, BBS2, BEX1, BEX2, BEX3, BLTP2, BMPR1B, BRK1, BRSK1, BRSK2, BTBD2, C3orf70, C7, CACNG7, CADM1, CALD1, CALY, CAMK2B, CAPN2, CAPNS1, CARMIL1, CBL, CBX5, CDC37, CDC42BPA, CDIPT, CDKN2D, CELF3, CEMIP, CEND1, CEP170B, CEP350, CFH, CFL1, CGGBP1, CGNL1, CHMP1A, CHMP2A, CHMP4B, CHPT1, CHRM1, CIPC, CKB, CLCN7, CLDN10, CLTA, CLTB, CMTM4, CNOT1, COL1A2, COL8A1, COPB2, COPRS, COPS6, COX4I1, COX5A, COX5B, COX6C, COX7A2, COX7A2L, COX7C, CPE, CPLX1, CPNE3, CPT1A, CREBBP, CREBL2, CRIM1, CRIP2, CRK, CSNK1G2, CTBP1, CTSD, CUTA, CYC1, CYFIP1, DAG1, DARS1, DBN1, DBNDD1, DCN, DGKZ, DHX15, DLGAP4, DNAJC3, DNAJC5, DNAJC7, DOC2A, DOCK7, DPY19L3, DRAP1, DSP, DUSP1, DUSP8, DVL1, DYNLRB1, EFCAB14, EGFL7, EGLN1, EHMT2, EIF3K, EIF4EBP2, EIF5A, ELOB, ELOVL2, EMC4, ENAH, EP300, EPN1, ERGIC1, ERH, EVI5L, FAM163B, FAT1, FBXL3, FBXO44, FBXW11, FBXW5, FEM1C, FERMT2, FKBP3, FKBP8, FMN2, FN1, FOXN3, FTH1, FYN, G3BP1, GABRD, GABRG1, GAK, GALNT9, GAPDH, GAS2L1, GASK1B, GIPC1, GNA11, GNA13, GNG12, GOLGA4, GOLGB1, GOLIM4, GOLPH3, GPAM, GPBP1L1, GPC1, GPD2, GPR162, GPS1, GPX4, GRAMD1C, GRAMD2B, GRIN1, GSPT1, GSTO1, GTF2I, GUK1, HABP4, HAGH, HAX1, HEPH, HGS, HINT1, HIPK1, HSF1, HUWE1, ID4, IFNAR1, IGFBP5, IGSF21, IL6ST, INTS1, IPO8, ITGA5, ITGA6, ITGAV, ITGB1, ITGB5, ITPR2, JAK1, JPH3, JPH4, JPT1, KANK2, KAT2B, KCNAB2, KCNJ4, KCNN3, KCNQ2, KDM2A, KDM3B, KLF3, KLF6, KLHL24, KMT2C, KMT2E, KNDC1, LAMC1, LAMTOR1, LAMTOR4, LAPTM4A, LEPR, LETMD1, LGR4, LONP1, LPIN1, LPP, LRIG1, LRP1, LRRC4B, LRRC58, LSM14A, LY6H, LYNX1, MAOA, MAP1S, MAP2K2, MAP3K20, MAP3K5, MAPK8IP2, MAPK8IP3, MAPRE1, MBD3, MBOAT7, MCC, MCRIP1, MCUR1, MED13, MEGF9, MGP, MGRN1, MGST3, MINDY2, MKLN1, MLST8, MOB1A, MPRIP, MRFAP1L1, MRPS21, MSI2, MTMR3, MYL6, MYL6B, MYO10, MZT2B, NAB1, NADK2, NCOA1, NCOA4, NCS1, NDUFA1, NDUFA8, NDUFB4, NDUFB7, NDUFS3, NDUFS5, NDUFS7, NDUFS8, NEBL, NEK6, NEURL1, NFIA, NGEF, NIPBL, NISCH, NLRP1, NOP53, NOTCH2, NR1H2, NRGN, NRXN2, NSFL1C, NTRK2, NYAP1, OAZ1, OAZ2, OLFM1, OPHN1, PACSIN1, PALM, PARD3, PARK7, PCDHGC3, PCMTD1, PDE4DIP, PDLIM5, PDS5A, PDZD4, PDZD8, PEAK1, PEBP1, PELI3, PFDN5, PHB2, PHF3, PHYHIP, PIANP, PIK3C2A, PIN1, PITHD1, PKD1, PLD3, PLPP3, PLSCR4, PLXNA1, PNMA8B, PNPLA8, POLR2E, PON2, PPARA, PPP1CC, PPP1R12C, PPP1R15B, PPP1R3F, PPP1R7, PPP2R1A, PPP4R2, PPP4R3A, PPP4R3B, PRDX2, PRDX5, PREX2, PRKAR1B, PRKCA, PRKCZ, PRP4K, PSD, PSMB4, PSMB7, PSMC3, PSMD13, PSMD4, PTAR1, PTPN13, PTPRZ1, RAB11B, RAB11FIP3, RAB29, RAB30, RAB31, RAB3A, RAB40C, RABL6, RAD21, RALBP1, RBPJ, REEP2, RFX4, RHBDD2, RHOBTB3, RNF187, RNF208, ROCK1, RPL10, RPL10A, RPL13, RPL13A, RPL18, RPL18A, RPL21, RPL23, RPL24, RPL27A, RPL28, RPL3, RPL30, RPL32, RPL34, RPL35, RPL36, RPL37, RPL37A, RPL38, RPL6, RPL8, RPLP1, RPS12, RPS13, RPS15, RPS16, RPS18, RPS19BP1, RPS20, RPS27A, RPS3, RPS5, RPS6, RPS8, RPS9, RPSA, RUNDC3A, RUSC2, SALL2, SAP18, SBF2, SCAF1, SCAF11, SCYL1, SDC2, SEMA6B, SENP6, SESN3, SETD5, SETD7, SETX, SGCB, SGTA, SH3GLB1, SIN3B, SLC15A2, SLC1A3, SLC22A17, SLC25A6, SLC26A2, SLC39A12, SLC41A1, SLC4A3, SLC66A2, SLC7A11, SLC8A2, SMAD4, SNRPD2, SOD1, SON, SPAG9, SPEN, SPIRE1, SPON1, SPTBN4, SREK1, SRSF10, SSPN, STAG2, STARD7, STRN4, SWAP70, SYNCRIP, SYNE2, SYNGR3, SYNPO, TAB2, TAFA5, TAGLN3, TAOK2, TAPT1, TASOR, TBC1D14, TBC1D5, TCEA2, TCEAL2, TCEAL3, TCEAL4, TEAD1, TECPR1, TGFB2, TGFBR2, TGFBR3, THSD4, TLE5, TMED5, TMEM219, TMEM47, TMEM59L, TMEM9, TMSB10, TMT1A, TNIK, TNKS2, TNPO1, TOLLIP, TOR1AIP1, TP53BP2, TRAM1, TSR2, TTC1, TUSC2, TWF1, TXN, TXN2, UBA52, UBAP1, UBL5, UBR4, UBR5, UBXN6, UNC119B, UQCR10, UQCRH, UQCRQ, UROD, USP24, USP34, USP53, VCL, VPS51, VSTM2L, WAC, WDFY3, WDR48, WLS, WWC1, XPO1, XPOT, YAP1, YES1, YPEL3, YY1, ZBTB33, ZBTB38, ZBTB7A, ZDHHC2, ZEB1, ZER1, ZFR, ZHX1, ZHX3, ZMPSTE24, ZMYND11, ZNF609, ZNRF3

Column: adr-7-adr220114-s008.xlsx-DLBAD_Comparisons-Unnamed_10; adr-7-adr220114-s008.xlsx-PDD_Comparisons-Unnamed_10
Caption: certain dementia comparisons. There were 56 potential hub genes (all hub genes listed in **Supplementary Data 7**)  Supplementary Data 7  Click here for additional data file
Genes (218): ACAP2, ACBD5, ACBD7, ADGRA3, AHCYL2, AK3, AMOT, ANAPC16, ANKRD12, ANO6, ANTXR1, APPL2, ARHGAP31, ARHGAP35, ARHGAP5, ARHGEF12, ARHGEF26, ARHGEF6, ASPH, ATP13A4, ATP1A2, ATP1B2, AXL, BBS2, BLTP2, BMPR1B, CADM1, CAPN2, CARMIL1, CBL, CBX5, CEP350, CGGBP1, CGNL1, CHPT1, CIPC, CLDN10, CMTM4, CPE, CPT1A, CREBBP, CREBL2, CRK, CYFIP1, DAG1, DARS1, DCAF7, DHX15, DHX9, DNAJC3, EGLN1, EIF4EBP2, ELOVL2, ENAH, EP300, ERGIC1, FAT1, FBXL3, FEM1C, FMN2, FOXN3, G3BP1, GABRG1, GASK1B, GATM, GNA13, GOLGA4, GOLIM4, GOLPH3, GPAM, GPBP1L1, GPD2, GRAMD1C, GRAMD2B, GSPT1, HEPH, HIPK1, ID4, IL6ST, IPO8, ITGAV, ITGB5, ITPR2, JAK1, KAT2B, KCNN3, KDM2A, KDM3B, KLF3, KLHL24, KMT2C, LGR4, LPIN1, LRP1, LRRC58, LSM14A, MAP3K5, MAPRE1, MCC, MCUR1, MED13, MEGF9, MINDY2, MKLN1, MLEC, MOB1A, MPRIP, MSI2, MTMR3, MYO10, NAB1, NADK2, NCOA1, NEBL, NFIA, NIPBL, NOTCH2, NTRK2, PAICS, PAPOLA, PARD3, PCDHGC3, PCMTD1, PDE4DIP, PDLIM5, PDS5A, PDZD8, PHF3, PIK3C2A, PITPNC1, PLPP3, PON2, PPARA, PPP1CC, PPP1R15B, PPP4R2, PPP4R3A, PPP4R3B, PREX2, PRP4K, PSAT1, PTAR1, PTPN13, PTPRZ1, RAB30, RAB31, RAD21, RBPJ, RFX4, ROCK1, SALL2, SBF2, SCP2, SDC2, SEC22C, SENP6, SESN3, SETX, SH3GLB1, SLC15A2, SLC1A3, SLC39A12, SLC41A1, SLCO1C1, SMAD4, SNX5, SPAG9, SPIRE1, SPON1, SREK1, SRI, SRSF10, SSPN, STAG2, STARD7, SWAP70, SYNCRIP, TAB2, TAPT1, TASOR, TBC1D14, TBC1D5, TEAD1, TGFB2, TGFBR3, TMEM47, TMT1A, TNIK, TNKS2, TNPO1, TOR1AIP1, TP53BP2, TRAM1, TWF1, UBAP1, UBR5, UNC119B, USP24, USP34, USP53, WAC, WDR48, WLS, WWC1, XPO1, YAP1, YES1, YY1, ZBTB38, ZDHHC2, ZEB1, ZFR, ZHX1, ZHX3, ZMPSTE24, ZMYND11, ZNF609, ZNRF3

Column: adr-7-adr220114-s008.xlsx-PDD_Comparisons-Unnamed_1; adr-7-adr220114-s008.xlsx-Ctl_Comparisons-Unnamed_10
Caption: certain dementia comparisons. There were 56 potential hub genes (all hub genes listed in **Supplementary Data 7**)  Supplementary Data 7  Click here for additional data file
Genes (277): ABHD8, ABTB1, ACAP3, ACOT7, ADGRB2, AGAP2, AGAP3, AGRN, AP2A2, AP2S1, ARF5, ARFGAP1, ARHGDIA, ARHGEF4, ARPC3, ARPC5L, ATP5F1C, ATP5F1D, ATP5MC1, ATP5MJ, ATP5PD, ATP5PF, ATP6V1F, BAD, BAIAP2, BBLN, BEX1, BEX2, BEX3, BRK1, BRSK1, BTBD2, CACNB3, CACNG7, CALD1, CALY, CDC37, CDIPT, CDK5, CDKN2D, CELF3, CEND1, CFH, CFL1, CHMP2A, CHMP4B, CHRM1, CKB, CLTA, CLTB, COL8A1, COPRS, COPS6, COX4I1, COX5A, COX5B, COX6C, COX7A2, COX7A2L, COX7C, CPLX1, CRIM1, CRIP2, CSNK1G2, CTBP1, CTSD, CUTA, DAGLA, DBNDD1, DCN, DGKZ, DNAJC7, DOC2A, DRAP1, DSP, DUSP1, DUSP8, DVL1, DYNLRB1, EGFL7, EHMT2, EIF3K, EIF5A, ELOB, EMC4, EPHB6, EVI5L, FAM163B, FBXO44, FBXW5, FKBP3, FKBP8, FLYWCH1, FN1, FTH1, GABRD, GALNT9, GAS2L1, GIPC1, GPC1, GPR162, GPX4, GSTO1, GUK1, HABP4, HAGH, HGS, HINT1, IGSF21, ITGA5, ITGB1, JPH3, JPH4, JPT1, KANK2, KCNAB2, KCNJ4, KCNN1, KCNQ2, KLF6, KLHDC3, KNDC1, LAMC1, LAMTOR1, LAMTOR4, LEPR, LETMD1, LONP1, LPP, LY6H, LYNX1, MAP2K2, MAP3K20, MAPK8IP2, MBD3, MBOAT7, MCRIP1, MGP, MGRN1, MLST8, MRFAP1L1, MRPS21, MYL6, MYL6B, MZT2B, NDUFA1, NDUFA8, NDUFB4, NDUFB7, NDUFS3, NDUFS5, NDUFS7, NDUFS8, NEURL1, NGEF, NLRP1, NR1H2, NRGN, NRXN2, NSFL1C, OAZ1, OAZ2, OLFM1, PACSIN1, PALM, PARK7, PDZD4, PEBP1, PFDN5, PHYHIP, PIANP, PIN1, PITHD1, PLD3, PLXNA1, PNMA8B, POLR2E, PPFIA3, PPIA, PPP1R12C, PPP1R7, PRDX2, PRDX5, PRKAR1B, PRKCZ, PSD, PSMB3, PSMB4, PSMC3, PSMC5, PSMD13, PSMD4, RAB11B, RAB11FIP3, RAB3A, RAB40C, RABL6, REEP2, RHBDD2, RNF187, RNF208, RPL10A, RPL13, RPL13A, RPL18, RPL21, RPL23, RPL24, RPL27A, RPL28, RPL3, RPL30, RPL32, RPL34, RPL35, RPL37, RPL37A, RPL38, RPL6, RPL8, RPLP1, RPS11, RPS16, RPS19BP1, RPS20, RPS27A, RPS4X, RPS6, RPS9, RPSA, RUNDC3A, RUSC2, SAP18, SEMA6B, SLC22A17, SLC25A6, SLC26A2, SLC66A2, SLC8A2, SNRPD2, SOD1, SPTBN4, STRN4, SYNE2, SYNGR3, SYNPO, TAFA5, TAGLN3, TCEA2, TCEAL2, TCEAL3, TCEAL4, TECPR1, TGFBR2, THSD4, TLE5, TMEM59L, TMEM9, TMSB10, TOLLIP, TSR2, TTC1, TUSC2, TXN, TXN2, UBA52, UBL5, UBXN6, UQCR10, UQCRH, UQCRQ, UROD, VCL, VSTM2L, YPEL3, ZER1, ZMIZ2
